Source: Rummagene, which extracts columns of genes from supplementary tables. Genes are given as human symbols even where the study used another organism, and not in the table's order.

Genes (7): IL3RA KIT CD34 CD38 ANPEP PTPRC CD33
Column: 13045_2016_Article_292.nxml--Antibody
Caption: A number of commercial monoclonal antibodies (MoAbs) (against CD1**3**)  Specification of monoclonal antibodiesPEFITCPC5ECDPC7

Paper: PMC4964068
